Source: Rummagene, which extracts columns of genes from supplementary tables. Genes are given as human symbols even where the study used another organism, and not in the table's order.

Genes (15): AKT1 GAPDH GATA4 HLA-C MYF5 MYH2 MYH4 MYOD1 MYOG PIEZO1 PYGM RHOA TNNT2 TRPV2 YAP1
Column: mmc1.docx-2-Gene

Paper: PMC12794435
